Source: Rummagene, which extracts columns of genes from supplementary tables. Genes are given as human symbols even where the study used another organism, and not in the table's order.

Genes (5): C6 C4A C2 C3 C5
Column: Table3.DOCX-0-No
Caption: containing 80% fructose and 24% urea all remained stable in terms of appearance over **3**  Click here for additional data file

Genes (6): C4A C7 C6 C5 C2 C3
Column: Table2.DOCX-0-No
Caption: Click here for additional data file

Paper: PMC4338786
